Paper: PMC11546392
Source: Rummagene, which extracts columns of genes from supplementary tables. Genes are given as human symbols even where the study used another organism, and not in the table's order.

Column: ijms-25-11382.nxml-Table_2-Protein
Genes (74): SHPK, MEMO1, HSPG2, PSAT1, MATR3, KRT14, MFAP2, DYNLL2, AFP, THBS1, CAV1, ALCAM, EMD, SPOCK1, SPARC, TXNDC17, CCN2, ACTB, ACTA1, HMGB2, TRIAP1, CLSTN1, CD55, MDK, METAP1, CHORDC1, EIF1AX, S100A10, IGLL5, DKK3, CD63, CD59, DNASE2, FSTL1, DDT, HNRNPH2, ANP32A, CALR, LOXL2, FN1, ST13, RPS28, RPL10A, TMSB10, MT1E, CLU, PTX3, APP, KRT5, ESM1, GORASP2, REEP5, FTL, RBM8A, SDF4, BGN, TPP1, SET, FLOT1, EHD2, SH3BGRL, MIF, SRGN, TFRC, LGALS9, STC1, H1-2, NCSTN, APOB, LTBP2, KPRP, BAX, FTH1, DYNC1I2
